Paper: PMC12782985
Source: Rummagene, which extracts columns of genes from supplementary tables. Genes are given as human symbols even where the study used another organism, and not in the table's order.

Column: BLOOD_BLD-2023-022576-mmc1.pdf-26-copz1
Genes (12): ALDOC, BNIP3, COPZ1, COPZ2, CSF3R, IFIT1, IFNB1, ISG15, JAGN1, PDK4, PIM1, USP18

Column: BLOOD_BLD-2023-022576-mmc3.xlsx-DEGs-symbol
Genes (1317): A2M, ABCB4, ABHD12, ABHD6, ABI3, ABL2, ABO, ABR, ABTB3, ACCS, ACE, ACER3, ACP5, ACSM3, ACSS1, ACSS2, ACTN1, ACTN4, ACVRL1, ADAM19, ADAM8, ADAM9, ADAMDEC1, ADAMTS14, ADAP1, ADAP2, ADARB1, ADCY3, ADD3, ADGRE1, ADGRE3, ADGRE5, ADGRG3, ADGRG5, ADIPOR2, ADK, ADSS1, AFDN, AFF1, AFF2, AGAP2, AGAP3, AHNAK2, AHR, AHRR, AHSP, AIFM2, AIG1, AK4, AKAP12, AKR1B1, ALAS1, ALCAM, ALDH1A2, ALDH3B1, ALDH6A1, ALDOA, ALDOC, ALOX15, ALOX5, ALS2, AMDHD2, AMPD3, ANKH, ANKRD27, ANPEP, ANXA1, ANXA2, ANXA3, ANXA5, AOC1, AP1B1, AP2S1, APBA1, APBB1IP, APLN, APOC2, APOE, APOL4, AQP3, AQP9, ARAP3, ARFGEF1, ARG1, ARG2, ARHGAP18, ARHGAP22, ARHGAP31, ARHGEF10L, ARHGEF11, ARHGEF5, ARHGEF6, ARK2C, ARLN, ARMH1, ASAH1, ASB2, ASGR2, ASPH, ASRGL1, ATF3, ATP10A, ATP13A3, ATP1B1, ATP1B3, ATP2A3, ATP2B1, ATP2B4, ATP5ME, ATP6V0C, ATP6V0D1, ATP6V0D2, ATP6V1A, ATP6V1B2, ATP6V1C1, ATP6V1F, ATP6V1H, ATP8A1, ATP8B3, AVPI1, AZU1, B3GNT7, BACE2, BAG3, BANK1, BCL2, BCL2A1, BCL6, BCL9, BEX1, BHLHE40, BHLHE41, BIN1, BLVRB, BNIP3, BNIP3L, BPI, BRI3, BSDC1, BTG1, BTG2, BTK, C11orf21, C12orf75, C16orf54, C1QA, C1QB, C1QC, C1QTNF4, C1orf122, C2, C3, C3AR1, C3orf62, C5AR2, CA2, CALCOCO1, CALHM2, CALR, CAMK1, CAMK1D, CAMK2D, CAMLG, CAMSAP2, CAPG, CAPN2, CAPZA2, CARD9, CARMIL2, CASP1, CASP8AP2, CAST, CAT, CBX4, CCL13, CCL2, CCNA1, CCND2, CCNI2, CCR1, CCR2, CCR5, CCR6, CCR8, CCT3, CD101, CD14, CD163, CD163L1, CD180, CD1A, CD1B, CD1C, CD1E, CD200R1, CD207, CD244, CD276, CD300A, CD300E, CD34, CD36, CD37, CD38, CD40, CD44, CD55, CD63, CD68, CD69, CD74, CD80, CD82, CD83, CD86, CD9, CD93, CD96, CDA, CDC42BPB, CDC42EP3, CDCA7L, CDH17, CDH24, CDK15, CDKN1A, CEACAM1, CEACAM6, CEBPE, CEMIP2, CEP170B, CERCAM, CES1, CFAP119, CHD3, CHDH, CHIT1, CHLSN, CHRNA6, CHST12, CHSY1, CISH, CITED2, CLC, CLCN4, CLEC10A, CLEC11A, CLEC4A, CLEC5A, CLEC7A, CLIC4, CLINT1, CLIP1, CLIP4, CLMB, CLN8, CLTCL1, CLU, CMKLR1, CNDP2, COL4A5, COL5A1, COL6A2, COL8A2, COL9A2, COLEC12, COPRS, COPS9, CORO1B, CORO1C, CORO2A, COXFA4L3, CPA3, CPD, CPM, CPNE2, CPNE8, CPT1A, CR1, CRK, CRYBG1, CSF1, CSF1R, CSF2RB, CSF3R, CSRNP1, CST3, CST7, CSTB, CTDSP1, CTNNA1, CTNND1, CTSB, CTSD, CTSH, CTSL, CTSS, CTSW, CTSZ, CTTNBP2, CUEDC1, CXCL1, CXCL2, CXCL3, CXCL8, CXCR1, CXCR4, CYBB, CYFIP2, CYP11A1, CYP1B1, CYP27A1, CYP2S1, CYP4F3, CYP4V2, CYP51A1, DAB2, DAGLA, DAPK1, DAPK2, DBNDD2, DCLK2, DCSTAMP, DDHD1, DDIT4, DDIT4L, DDOST, DDX60, DEFA1B, DEFA4, DENND3, DERL3, DGKD, DGKG, DGKH, DHCR24, DHCR7, DHRS9, DIPK1B, DIRAS1, DKK2, DNASE2, DOCK1, DOCK10, DOCK4, DSE, DTNA, DTX1, DUSP1, DUSP4, EBP, ECM1, EGFL7, EGLN3, EGR1, EGR2, EGR3, EHBP1L1, EHD1, EHD4, ELOB, EMB, EMILIN2, EML4, EMP1, EMP2, ENG, ENO1, ENOX1, ENPP2, ENTPD1, ENTPD7, EPB41L1, EPB41L2, EPB41L3, EPHB2, EPN2, EPS15L1, EPS8, EPS8L2, EPX, EREG, ERG28, ERN1, ERO1A, ESYT1, ESYT2, ETS1, ETV5, F11R, F5, FABP3, FABP5, FADS1, FADS2, FAM111B, FAM117A, FAM124A, FAM174B, FAM20A, FAM20C, FAR1, FAR2, FARP1, FASN, FBN1, FCER1G, FCGR1A, FCGR2B, FCGR3A, FCGRT, FCMR, FCN1, FCRL1, FCRLB, FDFT1, FDPS, FDX1, FFAR4, FGD2, FGD5, FGD6, FGL2, FILIP1L, FJX1, FKBP15, FLI1, FLNB, FLT1, FLVCR2, FMN1, FMNL2, FN1, FNIP2, FOS, FOSB, FOSL2, FPR1, FPR2, FPR3, FRMD4A, FRRS1, FRY, FTH1, FUCA1, FUT4, FYB1, GADD45A, GADD45B, GALNT14, GALNT5, GAPDH, GAS2L1, GAS2L3, GAS6, GAS7, GASK1B, GATA1, GATA2, GATM, GBE1, GCLC, GCSAML, GDF11, GDF15, GEM, GFI1, GFOD1, GGH, GGT5, GIMAP5, GIPC1, GK, GLIPR1, GLRX, GMFB, GNA15, GNG10, GNG2, GNPDA1, GOLGA8A, GOLGA8B, GOLGA8O, GOLPH3L, GP1BA, GP1BB, GP5, GPAA1, GPAT3, GPC4, GPI, GPNMB, GPR174, GPR27, GPR35, GPR68, GPR82, GPR84, GPRC5C, GPRIN3, GPX1, GRAP2, GRN, GSDME, GSE1, GUSB, GYPC, GYS1, H1-0, H1-10, H6PD, HACD4, HAMP, HAPLN4, HAVCR2, HBA1, HBA2, HBB, HBE1, HBG1, HBG2, HCK, HCST, HDAC9, HDC, HEBP1, HEG1, HERC5, HEXB, HFE, HGF, HIVEP2, HIVEP3, HLA-C, HLA-DMA, HLA-DMB, HLA-DPA1, HLA-DQA1, HLA-DQB1, HLA-DRA, HLA-DRB1, HLA-DRB5, HLX, HMGCS1, HMOX1, HNMT, HOOK3, HP, HPCAL1, HRH4, HS3ST1, HS3ST2, HSD11B1, HSD17B11, HSD17B14, HSH2D, HSPA4L, HSPH1, HTR7, HTRA4, HVCN1, HYAL3, ICAM1, ICAM3, ID2, ID3, IDH1, IDI1, IER2, IER5L, IFI16, IFI30, IFI44, IFIT1, IFIT2, IFIT3, IFITM1, IFITM10, IFITM2, IFNGR1, IGF1, IGF1R, IGF2R, IGFBP2, IGFBP4, IGFBP7, IGSF6, IKZF2, IL13, IL13RA1, IL17RB, IL18BP, IL18R1, IL1B, IL1R2, IL1RN, IL21R, IL2RA, IL2RG, IL33R, IL3RA, IL4I1, IL5RA, IL6, IL6ST, IL7R, INSIG1, IQSEC3, IRF4, IRF5, IRF8, IRS2, ISG15, ITGA2B, ITGA7, ITGAL, ITGAV, ITGAX, ITGB3, ITGB7, ITM2A, ITM2C, ITPKB, JAML, JPH1, JPH2, JUN, JUNB, KBTBD11, KCNC3, KCNE1, KCNH2, KCNK13, KCNK5, KCNMA1, KCNQ5, KCTD12, KCTD17, KCTD5, KDM3A, KDM4B, KIAA0930, KIAA1671, KIF1C, KIF21B, KIF2A, KIFC3, KITLG, KLF2, KMO, KRT79, KSR1, KYNU, LACC1, LACTB, LAIR1, LAMB3, LAMP1, LAP3, LAYN, LDHA, LDLR, LEP, LGALS12, LGALS3, LGALS9, LGALSL, LGMN, LHFPL2, LIF, LILRB4, LIMK1, LIN7A, LIPA, LITAF, LMAN1, LMNA, LMO2, LOXL1, LPAR1, LPAR3, LPAR6, LPCAT2, LPCAT3, LPGAT1, LPP, LPXN, LRG1, LRIG1, LRP1, LRP12, LRPAP1, LRRC25, LRRC8C, LSS, LTA4H, LTBP1, LTBR, LTC4S, LTF, LY86, LY96, LYN, LYZ, MAF, MAFB, MAGED1, MAN1A1, MAP3K8, MAP7D1, MAPK13, MARCHF1, MARCO, MAX, MBOAT7, MCL1, MCOLN1, MCOLN2, MCOLN3, MCTP2, MCU, MCUB, MDN1, ME1, MERTK, MFAP4, MFSD6L, MGAM2, MGAT1, MGAT3, MICAL1, MICAL2, MICALL2, MIF, MINDY1, MITF, MKNK1, MLC1, MLPH, MMD, MMP1, MMP14, MMP2, MMP9, MMRN1, MOB1B, MOB3B, MOSPD3, MPEG1, MPHOSPH6, MPIG6B, MPO, MRAS, MRC2, MREG, MS4A2, MS4A3, MS4A4A, MS4A6A, MS4A7, MSR1, MSRB3, MT-ND3, MT1G, MTARC1, MTCH1, MVP, MX1, MYADM, MYB, MYC, MYD88, MYLIP, MYLK, MYO15B, MYO1C, MYO1D, MYO1E, MYO5A, MYO7A, MYOF, MZB1, N4BP2L1, NAA60, NAA80, NAB2, NABP1, NAIP, NARF, NBEAL2, NCEH1, NCF1, NCF2, NCK2, NCKAP5L, NCS1, NDFIP2, NDRG1, NDRG2, NDUFS6, NECTIN1, NEDD9, NFE2, NFKB2, NFKBIA, NFKBIE, NHERF1, NIBAN2, NKG7, NLN, NLRC3, NOTCH1, NPC1, NPL, NQO1, NR1H3, NR4A1, NR4A2, NR4A3, NRP1, NRP2, NRROS, NSMF, NTRK1, NUCB2, OAS3, OGFRL1, OLFML2B, OLIG1, OLR1, ORAI2, ORAI3, OSBPL11, OSBPL5, OSGIN1, OSM, OSTM1, OTULINL, P2RX1, P2RX6, P2RY11, P2RY14, P2RY2, P2RY6, P2RY8, P4HA1, P4HB, PADI2, PADI4, PAK1, PALD1, PALLD, PALM, PAPSS2, PARP12, PARP8, PBXIP1, PCK2, PCSK6, PCYT1B, PDE1B, PDGFRA, PDIA5, PDK1, PDK4, PDXK, PDZD8, PEA15, PEPD, PF4, PFKFB4, PGAM1, PGD, PGK1, PGLYRP1, PGM1, PHETA1, PHF21A, PHKA2, PI4K2A, PID1, PIEZO2, PIGT, PIK3C2B, PIK3CB, PIK3R5, PIM1, PIM2, PIP5K1B, PIR, PITPNA, PKD2, PKIB, PKM, PKP2, PLA2G15, PLA2G7, PLBD1, PLCXD1, PLEC, PLEK2, PLEKHB2, PLEKHG3, PLEKHM2, PLEKHO1, PLEKHO2, PLOD2, PLP2, PLPP3, PLXDC2, PLXNA1, PLXNC1, PM20D2, PML, PNCK, PNRC1, POC1B-GALNT4, POMP, PON2, POU2F2, PPARD, PPARG, PPARGC1B, PPBP, PPFIA4, PPM1J, PPP1R14C, PPP1R1B, PPP1R3B, PPT1, PRDX1, PRF1, PRG2, PRG3, PRKACA, PRKCB, PRNP, PROCR, PRSS21, PRSS57, PRTN3, PSAP, PSD4, PTGDR2, PTGFRN, PTGS2, PTMS, PTPN1, PTPN22, PTPN7, PTPRB, PTPRE, PTPRK, PTPRO, PXDC1, PXK, PYGL, QPCT, RAB11FIP4, RAB27A, RAB31, RAB37, RAB3D, RAB3IL1, RAB42, RAB44, RAB5B, RAC1, RAC2, RAP1A, RAP2A, RAPGEF1, RAPH1, RASAL1, RASD1, RASGEF1B, RASGRP3, RASSF4, RB1, RBM47, RCBTB2, RCSD1, REEP3, RELB, RETN, RFLNB, RGL1, RGL4, RGS10, RGS12, RGS16, RGS2, RHAG, RHBDD2, RHOC, RHOH, RIMKLA, RIN2, RINL, RIPOR1, RLF, RNASE1, RNASE2, RNASE3, RNASE6, RNASET2, RNF10, RNF13, RNH1, RPL38, RPS17, RPS6KA2, RRBP1, RSAD2, RTL5, RTN1, RTN3, RUNX1, RUNX2, RXRA, S100A10, S100A11, S100A4, S100A6, S100B, S100P, S1PR4, SAMHD1, SASH1, SATB1, SCARB2, SCD, SCN4B, SCPEP1, SCUBE1, SDC2, SDC4, SDCBP, SELL, SELP, SELPLG, SEMA4D, SEMA6B, SEPTIN5, SERPINA1, SERPINB1, SERPINB10, SERPINB2, SERPINB9, SERPINE2, SERPING1, SETD7, SFXN1, SFXN3, SGK1, SGPL1, SGSH, SGTB, SH3TC1, SHTN1, SIGLEC1, SIGLEC12, SIGLEC16, SIGLEC5, SIGLEC6, SIGLEC9, SKIL, SLA2, SLAMF1, SLAMF7, SLAMF8, SLC10A7, SLC11A1, SLC12A7, SLC12A8, SLC12A9, SLC15A3, SLC16A10, SLC16A3, SLC16A6, SLC18A2, SLC23A2, SLC24A3, SLC25A1, SLC25A19, SLC25A24, SLC25A38, SLC26A11, SLC27A1, SLC28A3, SLC29A1, SLC2A3, SLC2A5, SLC30A1, SLC31A1, SLC35F6, SLC36A1, SLC37A2, SLC38A6, SLC38A7, SLC41A2, SLC43A2, SLC43A3, SLC44A2, SLC45A3, SLC46A1, SLC4A1, SLC66A1, SLC6A8, SLC75A1, SLC7A11, SLC7A7, SLC7A8, SLC8A1, SLCO2B1, SLCO4C1, SLFN13, SLIT3, SMAD6, SMAD7, SMIM24, SMIM3, SMPD3, SMYD3, SNX2, SNX25, SNX30, SNX8, SOAT1, SOCS1, SOCS2, SOD2, SORBS3, SORL1, SPIN4, SPINT2, SPMIP5, SPN, SPNS3, SPOCD1, SPON2, SPP1, SPR, SPRED1, SPTBN1, SPTBN2, SQLE, SQOR, SQSTM1, SRC, SREBF1, SREBF2, SRGAP1, SRGN, SRXN1, SSR4, ST14, ST3GAL4, ST3GAL5, STAB1, STAR, STARD4, STAT1, STAT4, STAT5B, STING1, STK32C, STON1, STT3A, STX3, STX6, STXBP5, SUCNR1, SULF2, SV2A, SYTL1, TACSTD2, TAGAP, TANC1, TAP1, TAP2, TASL, TBC1D12, TBC1D16, TBC1D2, TCEAL9, TCN1, TCN2, TECR, TENT5A, TENT5C, TESPA1, TFDP2, TFE3, TFEB, TFEC, TFR2, TFRC, TGFA, TGFBI, TGM2, THBD, TIAM1, TIFAB, TIGAR, TIMP2, TIMP3, TIPARP, TIPE3, TKT, TLCD4, TLE1, TLR1, TLR2, TLR8, TM4SF19, TM7SF3, TMC8, TMED8, TMEM107, TMEM121B, TMEM138, TMEM154, TMEM158, TMEM164, TMEM236, TMEM273, TMEM37, TMEM51, TMEM71, TMEM86A, TMSB10, TNFAIP8, TNFRSF10B, TNFRSF11A, TNFRSF14, TNFSF10, TNFSF13, TNFSF15, TNFSF18, TNIK, TNS3, TPD52L2, TPI1, TPSD1, TPT1, TRAF3IP3, TRANK1, TREM2, TREML2, TRERF1, TRH, TRIB1, TRIM16, TRIM36, TRIM6, TRPM2, TRPM4, TRPS1, TRPV4, TSC22D3, TSKU, TSPAN15, TSPAN2, TSPAN32, TSPO, TTYH3, TUBA4A, TUBB1, TUBB2A, TUBB3, TUBB6, TXN, TXNRD1, TYMP, UAP1L1, UBA7, UBC, UCHL1, UGGT1, UNC13B, UNC13D, UNC5B, USP20, VASH1, VAT1, VCL, VEGFA, VKORC1, VLDLR, VSIG4, VSIR, VSTM1, WDFY3, WDFY4, WDR81, WFS1, WT1, WWC3, XBP1, XYLT1, YPEL3, YWHAH, ZC3H3, ZFP36, ZFP36L2, ZFYVE16, ZNF175, ZNF292, ZNF366, ZNF385A, ZNF395, ZNF683, ZNF697, ZNF710, ZNF792, ZNRF1

Column: BLOOD_BLD-2023-022576-mmc3.xlsx-DEGs-ensembl_ID
Genes (1313): A2M, ABCB4, ABHD12, ABHD6, ABI3, ABL2, ABO, ABR, ABTB3, ACCS, ACE, ACER3, ACP5, ACSM3, ACSS1, ACSS2, ACTN1, ACTN4, ACVRL1, ADAM19, ADAM8, ADAM9, ADAMDEC1, ADAMTS14, ADAP1, ADAP2, ADARB1, ADCY3, ADD3, ADGRE1, ADGRE3, ADGRE5, ADGRG3, ADGRG5, ADIPOR2, ADK, ADSS1, AFDN, AFF1, AFF2, AGAP2, AGAP3, AHNAK2, AHR, AHRR, AHSP, AIFM2, AIG1, AK4, AKAP12, AKR1B1, ALAS1, ALCAM, ALDH1A2, ALDH3B1, ALDH6A1, ALDOA, ALDOC, ALOX15, ALOX5, ALS2, AMDHD2, AMPD3, ANKH, ANKRD27, ANPEP, ANXA1, ANXA2, ANXA3, ANXA5, AOC1, AP1B1, AP2S1, APBA1, APBB1IP, APLN, APOC2, APOE, APOL4, AQP3, AQP9, ARAP3, ARFGEF1, ARG1, ARG2, ARHGAP18, ARHGAP22, ARHGAP31, ARHGEF10L, ARHGEF11, ARHGEF5, ARHGEF6, ARK2C, ARLN, ARMH1, ASAH1, ASB2, ASGR2, ASPH, ASRGL1, ATF3, ATP10A, ATP13A3, ATP1B1, ATP1B3, ATP2A3, ATP2B1, ATP2B4, ATP5ME, ATP6V0C, ATP6V0D1, ATP6V0D2, ATP6V1A, ATP6V1B2, ATP6V1C1, ATP6V1F, ATP6V1H, ATP8A1, ATP8B3, AVPI1, AZU1, B3GNT7, BACE2, BAG3, BANK1, BCL2, BCL2A1, BCL6, BCL9, BEX1, BHLHE40, BHLHE41, BIN1, BLVRB, BNIP3, BNIP3L, BPI, BRI3, BSDC1, BTG1, BTG2, BTK, C11orf21, C12orf75, C16orf54, C1QA, C1QB, C1QC, C1QTNF4, C1orf122, C2, C3, C3AR1, C3orf62, C5AR2, CA2, CALCOCO1, CALHM2, CALR, CAMK1, CAMK1D, CAMK2D, CAMLG, CAMSAP2, CAPG, CAPN2, CAPZA2, CARD9, CARMIL2, CASP1, CASP8AP2, CAT, CBX4, CCL13, CCL2, CCNA1, CCND2, CCNI2, CCR1, CCR2, CCR5, CCR6, CCR8, CCT3, CD101, CD14, CD163, CD163L1, CD180, CD1A, CD1B, CD1C, CD1E, CD200R1, CD207, CD244, CD276, CD300A, CD300E, CD34, CD36, CD37, CD38, CD40, CD44, CD55, CD63, CD68, CD69, CD74, CD80, CD82, CD83, CD86, CD9, CD93, CD96, CDA, CDC42BPB, CDC42EP3, CDCA7L, CDH17, CDH24, CDK15, CDKN1A, CEACAM1, CEACAM6, CEBPE, CEMIP2, CEP170B, CERCAM, CES1, CFAP119, CHD3, CHDH, CHIT1, CHLSN, CHRNA6, CHST12, CHSY1, CISH, CITED2, CLC, CLCN4, CLEC10A, CLEC11A, CLEC4A, CLEC5A, CLEC7A, CLIC4, CLINT1, CLIP1, CLIP4, CLMB, CLN8, CLTCL1, CLU, CMKLR1, CNDP2, COL4A5, COL5A1, COL6A2, COL8A2, COL9A2, COLEC12, COPRS, COPS9, CORO1B, CORO1C, CORO2A, COXFA4L3, CPA3, CPD, CPM, CPNE2, CPNE8, CPT1A, CR1, CRK, CRYBG1, CSF1, CSF1R, CSF2RB, CSF3R, CSRNP1, CST3, CST7, CSTB, CTDSP1, CTNNA1, CTNND1, CTSB, CTSD, CTSH, CTSL, CTSS, CTSW, CTSZ, CTTNBP2, CUEDC1, CXCL1, CXCL2, CXCL3, CXCL8, CXCR1, CXCR4, CYBB, CYFIP2, CYP11A1, CYP1B1, CYP27A1, CYP2S1, CYP4F3, CYP4V2, CYP51A1, DAB2, DAGLA, DAPK1, DAPK2, DBNDD2, DCLK2, DCSTAMP, DDHD1, DDIT4, DDIT4L, DDOST, DDX60, DEFA1B, DEFA4, DENND3, DERL3, DGKD, DGKG, DGKH, DHCR24, DHCR7, DHRS9, DIPK1B, DIRAS1, DKK2, DNASE2, DOCK1, DOCK10, DOCK4, DSE, DTNA, DTX1, DUSP1, DUSP4, EBP, ECM1, EGFL7, EGLN3, EGR1, EGR2, EGR3, EHBP1L1, EHD1, EHD4, ELOB, EMB, EMILIN2, EML4, EMP1, EMP2, ENG, ENO1, ENOX1, ENPP2, ENTPD1, ENTPD7, EPB41L1, EPB41L2, EPB41L3, EPHB2, EPN2, EPS15L1, EPS8, EPS8L2, EPX, EREG, ERG28, ERN1, ERO1A, ESYT1, ESYT2, ETS1, ETV5, F11R, F5, FABP3, FABP5, FADS1, FADS2, FAM111B, FAM117A, FAM124A, FAM174B, FAM20A, FAM20C, FAR1, FAR2, FARP1, FASN, FBN1, FCER1G, FCGR1A, FCGR2B, FCGR3A, FCGRT, FCMR, FCN1, FCRL1, FCRLB, FDFT1, FDPS, FDX1, FFAR4, FGD2, FGD5, FGD6, FGL2, FILIP1L, FJX1, FKBP15, FLI1, FLNB, FLT1, FLVCR2, FMN1, FMNL2, FN1, FNIP2, FOS, FOSB, FOSL2, FPR1, FPR2, FPR3, FRMD4A, FRRS1, FRY, FTH1, FUCA1, FUT4, FYB1, GADD45A, GADD45B, GALNT14, GALNT5, GAPDH, GAS2L1, GAS2L3, GAS6, GAS7, GASK1B, GATA1, GATA2, GATM, GBE1, GCLC, GCSAML, GDF11, GDF15, GEM, GFI1, GFOD1, GGH, GGT5, GIMAP5, GIPC1, GK, GLIPR1, GLRX, GMFB, GNA15, GNG10, GNG2, GNPDA1, GOLGA8A, GOLGA8B, GOLGA8O, GOLPH3L, GP1BA, GP1BB, GP5, GPAA1, GPAT3, GPC4, GPI, GPNMB, GPR174, GPR27, GPR35, GPR68, GPR82, GPR84, GPRC5C, GPRIN3, GPX1, GRAP2, GRN, GSDME, GSE1, GUSB, GYPC, GYS1, H1-0, H1-10, H6PD, HACD4, HAMP, HAPLN4, HAVCR2, HBA1, HBA2, HBB, HBE1, HBG1, HBG2, HCK, HCST, HDAC9, HDC, HEBP1, HEG1, HERC5, HEXB, HFE, HGF, HIVEP2, HIVEP3, HLA-C, HLA-DMA, HLA-DMB, HLA-DPA1, HLA-DQA1, HLA-DQB1, HLA-DRA, HLA-DRB1, HLA-DRB5, HLX, HMGCS1, HMOX1, HNMT, HOOK3, HP, HPCAL1, HRH4, HS3ST1, HS3ST2, HSD11B1, HSD17B11, HSD17B14, HSH2D, HSPA4L, HSPH1, HTR7, HTRA4, HVCN1, HYAL3, ICAM1, ICAM3, ID2, ID3, IDH1, IDI1, IER2, IER5L, IFI16, IFI30, IFI44, IFIT1, IFIT2, IFIT3, IFITM1, IFITM10, IFITM2, IFNGR1, IGF1, IGF1R, IGF2R, IGFBP2, IGFBP4, IGFBP7, IGSF6, IKZF2, IL13, IL13RA1, IL17RB, IL18BP, IL18R1, IL1B, IL1R2, IL1RN, IL21R, IL2RA, IL2RG, IL33R, IL3RA, IL4I1, IL5RA, IL6, IL6ST, IL7R, INSIG1, IQSEC3, IRF4, IRF5, IRF8, IRS2, ISG15, ITGA2B, ITGA7, ITGAL, ITGAV, ITGAX, ITGB3, ITGB7, ITM2A, ITM2C, ITPKB, JAML, JPH1, JPH2, JUN, JUNB, KBTBD11, KCNC3, KCNE1, KCNH2, KCNK13, KCNK5, KCNMA1, KCNQ5, KCTD12, KCTD17, KCTD5, KDM3A, KDM4B, KIAA0930, KIAA1671, KIF1C, KIF21B, KIF2A, KIFC3, KITLG, KLF2, KMO, KRT79, KSR1, KYNU, LACC1, LACTB, LAIR1, LAMB3, LAMP1, LAP3, LAYN, LDHA, LDLR, LEP, LGALS12, LGALS3, LGALS9, LGALSL, LGMN, LHFPL2, LIF, LILRB4, LIMK1, LIN7A, LIPA, LITAF, LMAN1, LMNA, LMO2, LOXL1, LPAR1, LPAR3, LPAR6, LPCAT2, LPCAT3, LPGAT1, LPP, LPXN, LRG1, LRIG1, LRP1, LRP12, LRPAP1, LRRC25, LRRC8C, LSS, LTA4H, LTBP1, LTBR, LTC4S, LTF, LY86, LY96, LYN, LYZ, MAF, MAFB, MAGED1, MAN1A1, MAP3K8, MAP7D1, MAPK13, MARCHF1, MARCO, MAX, MBOAT7, MCL1, MCOLN1, MCOLN2, MCOLN3, MCTP2, MCU, MCUB, MDN1, ME1, MERTK, MFAP4, MFSD6L, MGAM2, MGAT1, MGAT3, MICAL1, MICAL2, MICALL2, MIF, MINDY1, MITF, MKNK1, MLC1, MLPH, MMD, MMP1, MMP14, MMP2, MMP9, MMRN1, MOB1B, MOB3B, MOSPD3, MPEG1, MPHOSPH6, MPIG6B, MPO, MRAS, MRC2, MREG, MS4A2, MS4A3, MS4A4A, MS4A6A, MS4A7, MSR1, MSRB3, MT1G, MTARC1, MTCH1, MVP, MX1, MYADM, MYB, MYC, MYD88, MYLIP, MYLK, MYO15B, MYO1C, MYO1D, MYO1E, MYO5A, MYO7A, MYOF, MZB1, N4BP2L1, NAA60, NAA80, NAB2, NABP1, NAIP, NARF, NBEAL2, NCEH1, NCF1, NCF2, NCK2, NCKAP5L, NCS1, NDFIP2, NDRG1, NDRG2, NDUFS6, NECTIN1, NEDD9, NFE2, NFKB2, NFKBIA, NFKBIE, NHERF1, NIBAN2, NKG7, NLN, NLRC3, NOTCH1, NPC1, NPL, NQO1, NR1H3, NR4A1, NR4A2, NR4A3, NRP1, NRP2, NRROS, NSMF, NTRK1, NUCB2, OAS3, OGFRL1, OLFML2B, OLIG1, OLR1, ORAI2, ORAI3, OSBPL11, OSBPL5, OSGIN1, OSM, OSTM1, OTULINL, P2RX1, P2RX6, P2RY11, P2RY14, P2RY2, P2RY6, P2RY8, P4HA1, P4HB, PADI2, PADI4, PAK1, PALD1, PALLD, PALM, PAPSS2, PARP12, PARP8, PBXIP1, PCK2, PCSK6, PCYT1B, PDE1B, PDGFRA, PDIA5, PDK1, PDK4, PDXK, PDZD8, PEA15, PEPD, PF4, PFKFB4, PGAM1, PGD, PGK1, PGLYRP1, PGM1, PHETA1, PHF21A, PHKA2, PI4K2A, PID1, PIEZO2, PIGT, PIK3C2B, PIK3CB, PIK3R5, PIM1, PIM2, PIP5K1B, PIR, PITPNA, PKD2, PKIB, PKM, PKP2, PLA2G15, PLA2G7, PLBD1, PLCXD1, PLEC, PLEK2, PLEKHB2, PLEKHG3, PLEKHM2, PLEKHO1, PLEKHO2, PLOD2, PLP2, PLPP3, PLXDC2, PLXNA1, PLXNC1, PM20D2, PML, PNCK, PNRC1, POC1B-GALNT4, POMP, PON2, POU2F2, PPARD, PPARG, PPARGC1B, PPBP, PPFIA4, PPM1J, PPP1R14C, PPP1R1B, PPP1R3B, PPT1, PRDX1, PRF1, PRG2, PRG3, PRKACA, PRKCB, PRNP, PROCR, PRSS21, PRSS57, PRTN3, PSAP, PSD4, PTGDR2, PTGFRN, PTGS2, PTMS, PTPN1, PTPN22, PTPN7, PTPRB, PTPRE, PTPRK, PTPRO, PXDC1, PXK, PYGL, QPCT, RAB11FIP4, RAB27A, RAB31, RAB37, RAB3D, RAB3IL1, RAB42, RAB44, RAB5B, RAC1, RAC2, RAP1A, RAP2A, RAPGEF1, RAPH1, RASAL1, RASD1, RASGEF1B, RASGRP3, RASSF4, RB1, RBM47, RCBTB2, RCSD1, REEP3, RELB, RETN, RFLNB, RGL1, RGL4, RGS10, RGS12, RGS16, RGS2, RHAG, RHBDD2, RHOC, RHOH, RIMKLA, RIN2, RINL, RIPOR1, RLF, RNASE1, RNASE2, RNASE3, RNASE6, RNASET2, RNF10, RNF13, RNH1, RPL38, RPS17, RPS6KA2, RRBP1, RSAD2, RTL5, RTN1, RTN3, RUNX1, RUNX2, RXRA, S100A10, S100A11, S100A4, S100A6, S100B, S100P, S1PR4, SAMHD1, SASH1, SATB1, SCARB2, SCD, SCN4B, SCPEP1, SCUBE1, SDC2, SDC4, SDCBP, SELL, SELP, SELPLG, SEMA4D, SEMA6B, SEPTIN5, SERPINA1, SERPINB1, SERPINB10, SERPINB2, SERPINB9, SERPINE2, SERPING1, SETD7, SFXN1, SFXN3, SGK1, SGPL1, SGSH, SGTB, SH3TC1, SHTN1, SIGLEC1, SIGLEC12, SIGLEC16, SIGLEC6, SIGLEC9, SKIL, SLA2, SLAMF1, SLAMF7, SLAMF8, SLC10A7, SLC11A1, SLC12A7, SLC12A8, SLC12A9, SLC15A3, SLC16A10, SLC16A3, SLC16A6, SLC18A2, SLC23A2, SLC24A3, SLC25A1, SLC25A19, SLC25A24, SLC25A38, SLC26A11, SLC27A1, SLC28A3, SLC29A1, SLC2A3, SLC2A5, SLC30A1, SLC31A1, SLC35F6, SLC36A1, SLC37A2, SLC38A6, SLC38A7, SLC41A2, SLC43A2, SLC43A3, SLC44A2, SLC45A3, SLC46A1, SLC4A1, SLC66A1, SLC6A8, SLC75A1, SLC7A11, SLC7A7, SLC7A8, SLC8A1, SLCO2B1, SLCO4C1, SLFN13, SLIT3, SMAD6, SMAD7, SMIM24, SMIM3, SMPD3, SMYD3, SNX2, SNX25, SNX30, SNX8, SOAT1, SOCS1, SOCS2, SORBS3, SORL1, SPIN4, SPINT2, SPMIP5, SPN, SPNS3, SPOCD1, SPON2, SPP1, SPR, SPRED1, SPTBN1, SPTBN2, SQLE, SQOR, SQSTM1, SRC, SREBF1, SREBF2, SRGAP1, SRGN, SRXN1, SSR4, ST14, ST3GAL4, ST3GAL5, STAB1, STAR, STARD4, STAT1, STAT4, STAT5B, STING1, STK32C, STON1, STT3A, STX3, STX6, STXBP5, SUCNR1, SULF2, SV2A, SYTL1, TACSTD2, TAGAP, TANC1, TAP1, TAP2, TASL, TBC1D12, TBC1D16, TBC1D2, TCEAL9, TCN1, TCN2, TECR, TENT5A, TENT5C, TESPA1, TFDP2, TFE3, TFEB, TFEC, TFR2, TFRC, TGFA, TGFBI, TGM2, THBD, TIAM1, TIFAB, TIGAR, TIMP2, TIMP3, TIPARP, TIPE3, TKT, TLCD4, TLE1, TLR1, TLR2, TLR8, TM4SF19, TM7SF3, TMC8, TMED8, TMEM107, TMEM121B, TMEM138, TMEM154, TMEM158, TMEM164, TMEM236, TMEM273, TMEM37, TMEM51, TMEM71, TMEM86A, TMSB10, TNFAIP8, TNFRSF10B, TNFRSF11A, TNFRSF14, TNFSF10, TNFSF13, TNFSF15, TNFSF18, TNIK, TNS3, TPD52L2, TPI1, TPSD1, TPT1, TRAF3IP3, TRANK1, TREM2, TREML2, TRERF1, TRH, TRIB1, TRIM16, TRIM36, TRIM6, TRPM2, TRPM4, TRPS1, TRPV4, TSC22D3, TSKU, TSPAN15, TSPAN2, TSPAN32, TSPO, TTYH3, TUBA4A, TUBB1, TUBB2A, TUBB3, TUBB6, TXN, TXNRD1, TYMP, UAP1L1, UBA7, UBC, UCHL1, UGGT1, UNC13B, UNC13D, UNC5B, USP20, VASH1, VAT1, VCL, VEGFA, VKORC1, VLDLR, VSIG4, VSIR, VSTM1, WDFY3, WDFY4, WDR81, WFS1, WT1, WWC3, XBP1, XYLT1, YPEL3, YWHAH, ZC3H3, ZFP36, ZFP36L2, ZFYVE16, ZNF175, ZNF292, ZNF366, ZNF385A, ZNF395, ZNF683, ZNF697, ZNF710, ZNF792, ZNRF1

Column: BLOOD_BLD-2023-022576-mmc4.xlsx-DEGs-ensembl_ID
Genes (31): ALOX15, ARG1, CEACAM1, CEACAM6, CEACAM8, CR1, DAAM2, DEFA4, FAM156A, FCN1, GRN, HERC5, HP, IFI44, IFIT1, IFIT2, IFIT3, IL17RB, ISG15, ITGB3, MX1, NCF1, OASL, PALLD, PGLYRP1, PPBP, PPFIA4, S100B, SORL1, TPSAB1, TYMP

Column: BLOOD_BLD-2023-022576-mmc5.xlsx-Tabelle1-gene
Genes (9): AGAP1, GAL3ST2, KRT75, MROH5, PAN2, PSG4, RAPGEF5, SLC44A3, ZNF658
